Gene lists read by software from the paper's tables and supplementary files (Rummagene). Names were converted to human gene symbols, whatever the organism studied; row order is not kept.

Genes (12): SHMT1 CYP1A2 ESR1 MTHFR TPMT TYMS DHODH ATIC NAT2 TNF IL1RN IL10
Column: v1.xml-Table_1-Gene

Genes (5): TNFRSF1B PTPRC FCGR3A MAPK14 TNF
Column: v1.xml-Table_2-Gene

Paper: PMC4139282
